Paper: PMC8782572
Source: Rummagene, which extracts columns of genes from supplementary tables. Genes are given as human symbols even where the study used another organism, and not in the table's order.

Column: elife-70393-supp4.docx-0-Gene
Caption: S4. Within MAL067, 35 unique genes were shown to significantly associate with malaria risk (**Supplementary file 4**)  List of 35 individual genes whose baseline expression in vehicle-treated peripheral blood mononuclear cell (PBMC) significantly associated with risk in MAL067.These individual genes were obtained by looking at gene-level correlate heatmaps (Figure 6—figure supplements 2–9) of the eight blood transcriptional modules (BTMs) (M4.0, S10, S5, M168, M4.3, M11.0, M4.15, and S4) that significantly associated with risk in MAL067 and in two controlled human malaria infection (CHMI studies). The table also contains information on whether each individual gene also significantly associated with risk in a CHMI study (check mark; columns 2 through 4)
Genes (31): SGK1, CCNB1, TLR5, HNMT, RNASEH2A, CA2, CFD, KIF18A, RBM47, MAFB, CSF2RB, MS4A4A, CCNF, CALCRL, SLC31A2, STAB1, DMXL2, P2RY6, MSR1, CTSH, RIN2, SEMA4A, RAB32, GGH, NPL, CCR1, DAPK1, CENPE, IL13RA1, CYBRD1, RXRA
